Paper: PMC3926950
Source: Rummagene, which extracts columns of genes from supplementary tables. Genes are given as human symbols even where the study used another organism, and not in the table's order.

Column: v1.xml-Table_7-Gene
Genes (11): APEX1, ATM, CYP2D6, ERCC2, ERCC4, GSTP1, SOD2, TGFB1, XRCC1, XRCC3, XRCC5
